Paper: PMC12563561
Source: Rummagene, which extracts columns of genes from supplementary tables. Genes are given as human symbols even where the study used another organism, and not in the table's order.

Column: elife-96423-supp2.docx-0-Target
Genes (14): FOXA2, RNF112, PAX6, LMX1A, GFAP, S100B, SOX9, OTX2, NKX6-1, CD44, AQP4, SLC1A2, NFIA, ALDH1L1
